Paper: PMC8407272
Gene lists read by software from the paper's tables and supplementary files (Rummagene). Names were converted to human gene symbols, whatever the organism studied; row order is not kept.

Column: v1.xml-Table_4-Gene_ID
Genes (11): ABCA1 APP CACNA1A CACNA1C GBA1 KCNH2 LDLR LRRK2 PCSK9 RYR2 SCN5A
